Paper: PMC8141733
Gene lists read by software from the paper's tables and supplementary files (Rummagene). Names were converted to human gene symbols, whatever the organism studied; row order is not kept.

Column: main.nxml--Patient
Caption: For the complete list of antibodies see **Table 4**  Antibodies used in this study5HMCAATACE2B-CATCASP-3CD117CD138CD14CD16CD163CD1ACD2CD20CD23CD25CD27CD31CD33CD38CD43CD45CD56CD61CD68PGCD7CRPCT1CT4CYCLD1ECADEMAFVIIIFXIIIAGPAH2AXHMGA2HSP70IGMIGGM-30MPOMUC1MUC5ACNPMP-SPATNCPERFORINPDL1PD1FDCGRBACTINMCK18CD146CD15CK19CD10CD34CD30ACTINSMCD3CD4CD8CK5CK17CEAMPodoplaninKI67VimentinHLA-DRP16P63PDGFRAPHH3PMLTBMTRAPTTF1NAPSINACHROMAP40
Genes (8): C12orf57 C2 C3 C4A C5 C6 C7 C9

Column: main.nxml--Primary_antibody
Genes (47): ACE2 CASP3 CD14 CD163 CD1A CD2 CD27 CD274 CD33 CD34 CD38 CD4 CD40LG CD7 CD8A CDH1 CDKN2A CRP F8 FCER2 FUT4 GYPA H2AX HMGA2 HSPA1A ITGB3 KIT KRT19 KRT5 MCAM MME MPO MUC1 MUC5AC NCAM1 NPM1 PDGFRA PECAM1 PML PTPRC SDC1 SERPINA1 SPN TNC TNFRSF8 TRAP TTF1
